Paper: PMC7891510
Gene lists read by software from the paper's tables and supplementary files (Rummagene). Names were converted to human gene symbols, whatever the organism studied; row order is not kept.

Column: JCLA-35-e23588.nxml--Gene
Caption: used for reverse transcription of mRNA. To amplify target genes, gene‐specific primer pairs (Table **2**)  Gene names and sequences of primers used in this studyABCC5DSG3KRT17KRT5NKX2‐1KRT7TMEM125CLDN3GAPDH
Genes (8): ABCC5 KRT7 TMEM125 GAPDH KRT17 KRT5 DSG3 CLDN3
